Gene lists read by software from the paper's tables and supplementary files (Rummagene). Names were converted to human gene symbols, whatever the organism studied; row order is not kept.

Genes (5): BST1 HLA-DRA LRRK2 MAPT SNCA
Column: nihms222438.nxml--Unnamed_1
Caption: was genome-wide significance even after adjusting for four covariates (sex, age, PC1, PC2), P=2.9×10−8 (**Table 1**)  Association results for PD susceptibility genes*HLA-DRAGAK9SNCAMAPTBST1LRRK2

Paper: PMC2930111
